Gene lists read by software from the paper's tables and supplementary files (Rummagene). Names were converted to human gene symbols, whatever the organism studied; row order is not kept.

Genes (151): AADAT ABRAXAS2 ANKRD23 ANXA5 ARHGAP36 ASPA ATP12A AZI2 B3GAT1 BLTP2 BMP3 BNIP2 BSDC1 CACNA1F CAD CALB2 CALU CD28 CDC37L1 CEACAM20 CHMP4C CHURC1 CIB2 CLCA1 CNN3 COL2A1 COPG1 CSF2RB CSRP1 CSRP3 DCLK3 DCTD DIRAS2 DIS3 DYNC1LI2 EDN3 EIF4E2 ELMOD2 ERMAP EWSR1 EXOSC3 FRA10AC1 GEN1 GNL2 GOT1 GRPR HBP1 HOPX HPGD HRH2 HSPH1 IDH1 IFNLR1 IGBP1 IGSF10 IL18RAP IL36B ING3 INIP INPP1 ITGAD ITPRIP JAML KCNJ10 KDM5C KIF19 KLF9 LGALS8 LGI2 LHX8 LIPG LMO2 LRRC18 LSG1 MEPE MFF MFN2 MGAT1 MKKS MOV10 MTURN NCOA5 NDUFB9 NMRK1 ONECUT1 ORC1 OTULINL P2RX3 PARP6 PCDH1 PDE1B PDIA4 PGM3 PLA1A PLEK PLEKHS1 PLSCR1 POFUT1 POM121L2 POU2AF2 PRDM4 RAMP3 RBM18 RBM5 RBP2 RBSN RDH10 RGMB RIOX2 RIPK2 RNF34 SCNN1G SDS SEC24C SEC62 SERPINA12 SERPINB2 SFT2D2 SHE SKP2 SLC36A3 SLC38A8 SLC5A9 SNTN SNX5 SPTSSB STMP1 SUPT16H TAF5L TF TFAP2B TIGIT TKTL1 TLR5 TMEM168 TMEM33 TMEM63B TRIB2 TUBGCP2 UBAC1 UBE2G2 UBE2V1 UFL1 USP16 UTP25 VDAC1 VSTM2A WTAP ZBTB34 ZBTB49 ZNF697
Column: 41592_2026_3253_MOESM4_ESM.xls-Sheet1-GeneName

Genes (149): AADAT ABRAXAS2 ANKRD23 ANXA5 ARHGAP36 ASPA ATP12A AZI2 B3GAT1 BLTP2 BMP3 BNIP2 BSDC1 CACNA1F CAD CALB2 CALU CD28 CDC37L1 CHMP4C CHURC1 CIB2 CLCA1 CNN3 COL2A1 COPG1 CSF2RB CSRP1 CSRP3 DCLK3 DCTD DIRAS2 DIS3 DYNC1LI2 EDN3 EIF4E2 ELMOD2 ERMAP EWSR1 EXOSC3 FRA10AC1 GEN1 GNL2 GOT1 GRPR HBP1 HOPX HPGD HRH2 HSPH1 IDH1 IFNLR1 IGBP1 IGSF10 IL18RAP IL36B ING3 INIP INPP1 ITGAD ITPRIP JAML KCNJ10 KDM5C KIF19 KLF9 LGALS8 LGI2 LHX8 LIPG LMO2 LRRC18 LSG1 MEPE MFF MFN2 MGAT1 MKKS MOV10 MTURN NCOA5 NDUFB9 NMRK1 ONECUT1 ORC1 OTULINL P2RX3 PARP6 PCDH1 PDE1B PDIA4 PGM3 PLA1A PLEK PLEKHS1 PLSCR1 POFUT1 POM121L2 POU2AF2 PRDM4 RAMP3 RBM18 RBM5 RBP2 RBSN RDH10 RGMB RIOX2 RIPK2 RNF34 SCNN1G SEC24C SEC62 SERPINA12 SERPINB2 SFT2D2 SHE SKP2 SLC36A3 SLC38A8 SLC5A9 SNTN SNX5 SPTSSB STMP1 SUPT16H TAF5L TF TFAP2B TIGIT TKTL1 TLR5 TMEM168 TMEM33 TMEM63B TRIB2 TUBGCP2 UBAC1 UBE2G2 UBE2V1 UFL1 USP16 UTP25 VDAC1 VSTM2A WTAP ZBTB34 ZBTB49 ZNF697
Column: 41592_2026_3253_MOESM4_ESM.xls-Sheet1-GeneStableID

Paper: PMC13739745
